Gene lists read by software from the paper's tables and supplementary files (Rummagene). Names were converted to human gene symbols, whatever the organism studied; row order is not kept.

Genes (11): CD19 SLAMF7 NCAM1 CD70 CD38 TNFRSF1B TNFRSF13B IL3RA TNFRSF17 SDC1 GPRC5D
Column: ijms-26-06051.nxml-Table_1-Target

Paper: PMC12249785
